Paper: PMC11549485
Gene lists read by software from the paper's tables and supplementary files (Rummagene). Names were converted to human gene symbols, whatever the organism studied; row order is not kept.

Column: 41419_2024_7198_MOESM2_ESM.pdf-2-Unnamed_0
Genes (5): SLC7A11 IL4R EZH2 CCN1 NGFR

Column: 41419_2024_7198_MOESM2_ESM.pdf-2-Unnamed_1
Genes (5): PCK1 BHMT CDH1 ETNK2 CDO1
